Paper: PMC12775124 (part 3 of 3)
Gene lists read by software from the paper's tables and supplementary files (Rummagene). Names were converted to human gene symbols, whatever the organism studied; row order is not kept.

Column: 41467_2025_68074_MOESM10_ESM.xlsx-Lyn-GFP_-_Dox-Genes
Genes (1293): LSM3 TUBA1C CELF1 CASP14 RBM14 DENR CLK3 USP5 FLG2 FABP5 NME1-NME2 SNRNP40 FKBP4 EBNA1BP2 DDX21 RER1 PFN1 PSME2 MAP3K20 NMT1 VDAC1 NID1 LGALS1 FAM120A DHCR7 CFAP97 CHERP SMARCA5 SREK1 GNG5 ATXN2L HMGA1 EIF3H ENO1 GSTP1 RPS14 XRCC6 POLRMT CACYBP RPL14 CACTIN PKP2 CNPY2 PINX1 DPM1 DLST RPL26L1 PLAA DYNC1I2 PRPF3 APRT RSBN1 MAP7 NRDE2 CLIC4 CTNND1 ECM1 CAPZB RPL8 CSE1L PES1 LSM12 YARS1 ETFB SNX2 LDHB ACTN1 SRPRA IMP4 ELOC ZNF638 CHD4 NIBAN2 NAXE SDAD1 PELO TNPO1 RPL29 RCC2 HP1BP3 GPI HSDL2 SORD RTN4 RFC4 CCT2 LDHA FH PPIB SOD1 MCM7 RIOK1 GART GANAB AKR1A1 ZFP91 ACIN1 VCL ERLIN1 SCAMP3 RFC1 CAPG S100A8 AP2B1 NUDCD2 SLC16A1 POP7 SRPK2 SNRPB2 CMBL LANCL1 COX7C USP7 MISP KPNA2 OLA1 PRPF8 EDF1 FRG1 PRDX4 YWHAZ ACTA1 PLEKHA7 SFN FAM32A BAZ1B RPN1 ITGB1 MLLT3 NSUN2 SERPINA1 VDAC2 RSBN1L PRRC2A COX5A PRKRIP1 PPIA TGM1 SMC4 ARL8B CWC25 RALA HNRNPA1 PDCD6IP HDGFL2 YWHAQ NOP56 LRRC59 SLC25A13 GSDMA PRDX6 STEEP1 PTMA THOC3 STMN2 ZCCHC17 ANP32A DHX8 GNAI2 EIF4A1 PSMC2 AK2 ANXA2 RRP8 SERPINB5 RPL15 RARS1 IFRD2 FBXO3 S100A6 PRMT5 TUFM TUBB6 IQGAP1 ARHGDIA RSL1D1 PSMA1 GNL3L POLR1B PDIA4 CCAR2 DARS1 RPL3 BCAP31 SRPK1 PSMB7 SNX5 SLC25A3 BSG CYFIP1 NSRP1 HSPB1 PTPN6 CDC42 CCAR1 ZNF622 PPIH RRP1 LAMC1 NUCKS1 MARCKSL1 FLNA SDCBP HMGB1 CHD1 RBMX RAB1A TCEA1 MAT2A TSR3 NPM1 RPS26 FERMT3 STOM SREK1IP1 SNRPC MAZ CHLSN SRP72 PGAM1 DSC1 MED1 YWHAE KYNU CALML5 MYO1G NACA DNAJB6 PRPF6 PRPF31 GRWD1 PSMD2 RBM42 CTNNB1 TUBB SRP14 PYM1 PRPF38A CAPNS1 EIF1AX SPRR1A SRP9 GNB1 RPSA NOB1 UBE2E1 TMEM109 EIF1AY VAPA ABCF2 TMED4 MSN MYO1B CDC73 CCT4 CCT5 TAX1BP1 ZC3H15 CDK13 DCD RPL36A ACAT1 BTF3 ZNF207 KHSRP SQSTM1 SLC3A2 RPS10 RBM8A RPS3A NARS1 EEF2 GNL2 POLR1F NME1 SRRM1 PRKRA CDK9 ELAVL1 SAP30BP TSPYL1 RPL26 CYCS CSNK2B AIMP1 BRI3BP ATP6V1G1 SNRPA1 C19orf33 KPNB1 TECR LIMA1 SERBP1 YBX1 TXNDC5 RPL11 MEPCE SLC35B2 CFAP20 SARNP HSPA9 RPL24 RPS21 CCNT2 SNRPD3 AP3B1 RPS28 PPP1CA FIP1L1 TF DAP TSSC4 DNAJC21 RPS27 AIP CHTOP DYNC1H1 HSPH1 ANXA1 SAP18 IFRD1 PRKDC POLR1A HSPA4 VANGL1 POLR2H UBTF C1orf35 FAF1 HYOU1 POF1B ARPC1B SRSF4 PHRF1 SUMO2 H2BC26 RRS1 TBC1D10B PABPC1 SCP2 TFRC RPS15 ETF1 PNP FBL DHCR24 RPF2 TPD52L2 ATP1A1 AKR1B1 PLCD3 SMARCC2 PSMD3 RPS24 NOSIP COTL1 BASP1 RUVBL1 AP2A1 DDOST RPL36AL COPB2 GLUD1 CCT6A ERH BTF3L4 EPRS1 YWHAG NQO1 SDF2L1 U2AF1 CLTA LYN TRMT10C GNAI1 RPS20 CLUH GOT2 LRRC47 ECI1 ASS1 CRIPT RALY PFAS CYB5R3 HDLBP PPP1CC NUP93 PSMB5 ARCN1 DDX47 RBBP4 NOP2 ARG1 MTA2 EIF4A3 RPS3 MVP NAT10 H2AX SERPINA3 VARS1 HNRNPU MTDH SRSF3 CCT7 S100A14 GTF2E2 NOP10 RPL35A MAGT1 RBM28 IK POLR2E RUVBL2 PPIL1 PCBP1 SEC62 GCN1 PSMD6 RRP9 ATP6V0D1 RBBP7 UMPS DHX16 APEX1 MYOF DDB1 ARGLU1 S100A11 DUT RFC5 FAM204A EIF3G SEC13 FSAF1 PDIA5 CTSZ COPG1 SF1 GATAD2B RPS5 PPA1 NUDT21 TPM4 WDR77 TPT1 HNRNPA3 CWC27 STMN1 CD2BP2 DDX50 MACROH2A1 EIF5 SRSF9 CCDC124 NAP1L1 PKP1 PNISR CARM1 IMP3 EZR SNRNP200 DRAP1 NCCRP1 CSTA FMR1 PAK1IP1 PUF60 SNIP1 ABCF3 SPATS2L KHDRBS1 CTNNA1 DPYSL2 COIL LGALS3 GOLGA4 PPIF LMNB1 MESD CHMP4B S100A10 DHX29 CCT8 SRSF7 EIF3F SLC2A1 RBBP6 COPS4 DDX56 KPRP ATP2A2 TPI1 PNO1 PTGES3 TRIP12 FLG RPL27 CAP1 BMS1 COPE MLEC CORO1A EIF3K VPS35 SRP68 LAMB1 CDK12 MTREX HSPD1 SUPT5H UBA1 SNRPF HSP90AA1 HNRNPUL1 RFC3 NASP PSMC4 PRDX3 RTN3 SRSF5 RBM5 IL18 EXOSC10 HNRNPH1 RPS7 JUP IDH2 PFKP MFAP1 SNRNP70 RPS12 LSG1 NNMT CTTN MCM3 SET HNRNPD GIPC1 PPP1CB HSD17B10 SAFB RPL5 EEF1A2 GPATCH8 GARS1 RPL9 EIF3A SEPTIN7 MRRF TARDBP DDX46 PPIG RAD51AP1 DHX37 ZC3H18 SFPQ PHF3 HBA1 VAT1 LSM7 ANP32B RPL19 SART1 FBLN1 TSLIG3A HSP90B1 WDR5 HDGF DNAJA1 TAF8 HNRNPH3 DDX23 GTPBP4 RPS8 BRIX1 PSMC1 BLMH DSG2 TMOD3 GEMIN5 CBX3 MYBBP1A PHGDH CANX A2M ECT2 LAMTOR1 AP3M1 PDAP1 PDCD11 NOC3L PDHA1 LYAR ICAM1 CALU ARPC4 STIP1 IMMT CLINT1 PKP3 PEBP1 POLD1 TXN MRPL12 XRCC5 CFL1 ARF5 SF3B3 RPL30 RTRAF HSPE1 DHX9 RBM34 NOPCHAP1 SNRPE WDR1 TUBB3 IPO5 ANXA3 PRPF19 RBM39 CDSN HNRNPK UTP3 RAC1 NSFL1C RAD23B DDX27 PRKCSH H1-5 ZC3H13 RBM10 THRAP3 SDHA SRBD1 CRIP1 WTAP RBM17 APP KPLCE RPL35 PABPC4 CORO1C DTYMK YY1 PCNA DDX3X NAA15 DHX57 BUD23 FLNB POLR1E RPL7 NCEH1 ZMAT2 RPS15A PDIA6 CFL2 FASN PTBP1 WDR3 LARP1 ACSL3 TRAM1 MTAP CLPP DHX15 RPLP1 RPS13 RFC2 ELOA CWC22 RPL23A DEK SKP1 RPL38 RPS23 PRPS1 ATP5F1A LARP4 YWHAH TMEM106B PARK7 NHP2 TAF2 FAU TRIM56 RPS25 SF3B4 SON ATP5IF1 NMD3 SCAF4 SLC25A5 NFIC HNRNPL AARSD1 HMGN4 WBP11 HMGA2 ITIH4 RAB10 MRPS28 HNRNPC PSMA7 EIF5A CDC37 TGM2 CNDP2 YES1 OGDH TRIM28 NOLC1 RTCB PSMD7 SEC16A PHF5A ESYT1 PCBP2 SPTY2D1 RRBP1 IDE RPL6 ZNF706 RPL7A GNAS TMED3 TBL3 HNRNPDL NOC2L SMC3 PFKM ATP5PB PSMA3 DYNLL2 RPS18 SLC7A5 OTUB1 SRRT DNMT1 SPOUT1 CS BCLAF1 RIOX1 LORICRIN PGK1 POP1 SEC61B DCAF10 IST1 RPS2 RAB2A EPB41L2 PNN RPL10 DDX20 CPSF1 ANXA7 NELFE HSP90AB1 GTF2F1 DDX18 PRPF38B CLASRP MYL6 SNU13 RPS17 BZW1 LMNB2 RPL37A NUCLEOLIN CAD NUFIP1 SURF6 HNRNPUL2 STAU1 G3BP2 SRM RPS9 SF3B1 RPL22 RAB7A PA2G4 DDX5 THOC2 EIF4H MT-CO2 NUP155 HNRNPAB RCN1 HLA-A ATP6V1A METAP2 UFM1 GSN RAB5C FXR1 SUPT16H MDH2 RPLP0 NKAPD1 EIF2S2 C2CD5 TMCO1 ACTN4 CD55 TUBB2B TAX1BP3 ILF3 NOP14 RBMX2 PPP2R1A LMNA SEPTIN11 AP3S2 NT5E C8orf33 EIF3E ACO2 HMGB2 QARS1 MRTO4 MOGS HNRNPA2B1 HARS1 RAN TOP1 PRDX2 RRP36 LBR FAM133B LUC7L2 SF3B6 SPTBN1 GAR1 RAB14 CBX5 SMARCA4 TMA16 PSMA5 TUBA4A ALB DDX10 TPM1 KTN1 LRPAP1 NPEPPS FEN1 FKBP3 ERP29 VAMP8 SARS1 FTH1 SYNCRIP PITX2 PSMB4 YWHAB PRPF4 VBP1 RPL28 KLHDC4 FSCN1 WARS1 JPH1 ZRANB2 RPS6 NONO PTPN2 BZW2 TFAM PKM ACO1 RNH1 CMSS1 ARPC5 ACTR3 PLEC ALPP PPAN UTP14A DDX49 COLGALT1 ESF1 SRRM2 BCAS2 TPM3 DRG1 RNPS1 NAF1 TARS1 DDRGK1 ZC3HAV1 HTATSF1 RRP15 CNN2 COPZ1 TUBB2A ATP6V1B2 IARS1 PSMD13 C3 U2AF2 MYH9 WDR36 RCL1 YTHDC2 LUC7L3 AARS1 RPS11 JPT1 EIF2A TALDO1 LUC7L SRSF1 PSMC6 EIF2S3 RTF1 RP9 SERPINH1 PRDX5 ILF2 RPS16 RBM15B NOP58 MCM6 EEF1B2 ALDOA DNAJC8 GLRX3 ARL6IP4 CCDC59 HSPA5 PHF6 EIF2B4 HMGN2 TRMT1L DDX17 CLIC1 PRMT1 SNX6 SEC61A1 RPS4X TMED10 ASPH CKAP4 ZC3H4 S100A9 DSP CDCP1 G3BP1 EWSR1 APOE RPL4 DYNLL1 TAGLN2 TXNDC17 PRRC1 CPSF6 PAICS SF3B5 NDUFAF2 SRPRB B2M RAP1B AHSA1 MCM4 DDX41 PLS3 IDH1 HSD17B4 DDX42 RSRC1 SFSWAP H2AC21 SNRPD2 UPF1 WDR33 VIM CPSF4 GLYR1 COPB1 ECHS1 BUD13 PUM3 SPRR2E RPAP3 SNW1 SBDS PSMB6 LCP1 BLVRB TPD52 SSRP1 CALML3 GTF2B ABCF1 RPP38 EFHD2 MAP4 HYPK BUB3 H4C1 NIFK SF3B2 C19orf53 ATP5F1B RPL17 TFB2M SRSF11 RPL18A S100A7 TMEM33 LASP1 ZNF593 SSB TOP2A SGPL1 CCT3 CLTC EEF1D SF3A2 POLR1D AP3D1 ELOB COPA ATP6V1F CAVIN1 AHNAK SLU7 HSPA8 DKC1 HADHA EIF3L EEF1E1 CTSD LAMP1 SLC25A6 NOP16 INO80B PSMC5 NUDC IDH3A TOE1 USP39 GNB2 IQCF3 CD151 PSMC3 YTHDF2 ARF4 THOC1 SPINT2 RPS19 STT3A GPATCH4 CTCF GUSB EIF2D NIP7 G6PD ALDH2 HNRNPM SH3BGRL PSMA4 CWF19L2 EMD RPL10A S100A16 CEBPZ DDX24 ADD3 GNAI3 GTF2F2 DHX30 TCEAL4 EIF4B AZGP1 GEMIN4 POLDIP3 RPLP2 UPF3B CAPRIN1 DDX52 RRP1B EIF3J SMARCB1 FDPS APOA1 RPL23 RABL6 TGM3 ETFA CALR RIOK2 NUSAP1 SERPINB1 AFF4 RACK1 CCNT1 MAP7D1 PTBP3 BANF1 AIMP2 PSMD12 SERF2 PSIP1 RAE1 DDX1 GGCT AP3S1 SERPINB12 TOP2B EIF4G1 MKI67 FAM111B FABP4 HNRNPF ALYREF SUB1 RPL21 UBE2K HSBP1 YBX3 BYSL IMPDH2 TLN1 HNRNPR RPL13A RPL18 MDH1 PRDX1 LRPPRC DECR1 USP10 PHB1 SIAH1 TAF15 SRP54 RPL36 DDX55 EIF3I TRAP1 RBM26 CAT VCP CDK11B RBM27 EIF3D SRSF8 PHB2 RSRC2 OTUD4 APOD MUCL1 GNG12 TRA2B LGALS7 PSMD11 EIF6 PPIL3 PWP1 MORF4L1 DNAJA2 MYO1C RPL34 ANPEP ENY2 SEPTIN2 EEF1G LARP7 MYCBP2 LYZ EFTUD2 TSR1 GAPDH ARHGAP1 SND1 NUFIP2 UBAP2L SPRR1B RRP12 TMPO RPL22L1 ENDOD1 ALKBH5 RPL31 PC RBM25 CAPZA1 IPO7 P4HB SHMT2 NMNAT1 NKAP EIF2S1 NUMA1 MARS1 CD59 PWP2 PSMB1 MCM2 ACADVL GPRC5A HADHB CKAP5 UTP18 GDA H1-10 AKAP8 MANF FUS SNRNP27 EIF5B TCOF1 SNRPA RPL12 FUBP1 S100A4 SCAF11 TUBB4B PDIA3 HRNR HMGB3 CORO1B SMARCC1 TCP1 PRPF40A CCDC86 PIP FLOT1 RPL7L1 HMGN1 SLTM GNL3 TKT DPYSL3 ACTBL2 KNOP1 CPS1 CDC5L SPTAN1 PGD LGALS3BP SNX3 EIF3B MARCKS H3-7 SMU1 WDR82 DSG1 PAIP1 TFIP11 PAXBP1 RPS19BP1 DIMT1 NEMF DDX54 CPSF7 NAE1 RCN2 H1-4 RBM15 SMPDL3B RPL13 PPIL4 RPL27A DDX6 C11orf98 U2SURP TJP2 ENO2 CAND1 ANXA5 PRRC2C SRSF2 TRIR CAPN1 CTSB RPL32 RAB8B TRIM32 PARP1 HNRNPA0 PSMB2 TIMM13 CPSF3 GNL1 RPS29 MATR3 MTHFD1 HDHD5

Column: 41467_2025_68074_MOESM10_ESM.xlsx-Lyn-GFP_-_RNAiNMT-Genes
Genes (1218): AARS1 SRSF8 NPM1 RPL26L1 CAND1 PRPS1 NIBAN2 STMN2 EIF5A PFKM HSPA5 VAMP8 SREK1 FBLN1 SNRPD2 SPOUT1 EIF4B SUB1 FBL MYCBP2 HRNR RAB7A CCDC124 RCL1 COPA LMNA RBM41 WARS1 HSPB1 RRP1 ATP6V0D1 MATR3 PITX2 RPL24 POLR2H DHCR24 EIF5 PKM DDX23 CD2BP2 RPS26 IPO7 HNRNPU DSC1 SMPDL3B PPIB MYOF MAP7D1 CAP1 ASPH HYOU1 SMARCB1 PRDX5 SNU13 SLC16A1 NOP2 UPF1 NUMA1 DHX57 AIMP2 VIM VAT1 G3BP1 PRDX6 IK RPS14 DEK PA2G4 GTF2E2 PUF60 NUDT21 NMNAT1 HSPA9 LASP1 RPL10A GTF2B RTN3 NMD3 RPL22 IDH1 EFTUD2 LGALS7 ARPC5 NEMF IST1 DDOST AFF4 DSG2 QARS1 DSP CHMP4B DDX42 RPS25 LGALS3 POLR1A TFRC PIP SRPRB ACO2 SART1 GOLGA4 HNRNPUL2 PRMT5 PABPC1 CPSF3 WDR33 CDC37 HSD17B4 HDGF SCP2 RPS19BP1 ARCN1 GSTP1 PINX1 KYNU DRAP1 U2SURP POLDIP3 CCNT2 CTTN PRDX3 SEC62 GPATCH8 NDUFAF2 HADHA CPSF6 TUBB2B CBX5 DDB1 ZC3H4 ANPEP UBE2E1 HNRNPA0 IQGAP1 ARL6IP4 ZC3HAV1 RPL3 EIF3L PSMB7 ABCF3 PRPF4 TXN MARS1 DPYSL3 SDHA SPATS2L RBM15B MUCL1 ILF2 AKR1A1 TMEM109 JUP S100A10 DHX16 HYPK CAPRIN1 SRSF5 ANXA2 GATAD2B PDAP1 YBX1 TUBB6 ELOC UBAP2L EIF2B4 EIF4A3 RPP38 SPTAN1 DYNC1I2 KLHDC4 CORO1C FLG2 PDIA5 PSMD4 SERPINH1 WTAP TRA2B PGD TOE1 TFIP11 LUC7L3 EXOSC10 HNRNPUL1 DDX18 LYAR HDGFL2 PELO HMGN1 EEF1G SNW1 HLA-A ERP29 EIF3H H2AC21 HNRNPF TRIP12 FABP4 PRPF6 CS SRRT DNAJB11 ATP5F1B TNPO1 PSMA6 RPLP0 AP3D1 COTL1 SRPK2 PSMB5 RBM10 SF3B4 TMED3 MT-CO2 PNN PC GSDMA RABL6 ZFP91 CTSD EBNA1BP2 SLC3A2 EDF1 TARDBP RPS28 ASS1 ELOB RPS21 SARNP TAF2 RBM14 MARCKSL1 PRPF19 DDX49 PKP2 TCOF1 EZR MANF LSG1 PHRF1 NOP10 BTF3 METAP2 PAK1IP1 YWHAQ DSC3 SNX2 PDIA6 SRPK1 PCBP1 VCP TKT COPB1 RACK1 PSMA7 HNRNPA3 CACTIN RBBP6 EEF2 FERMT3 MRTO4 DDX50 S100A16 ALOX12B SRSF4 S100A14 PSMA4 BANF1 ERLIN1 UTP18 DARS1 HBA1 AP3B1 NSUN2 CNPY2 EIF1AY CAPG PEBP1 LGALS3BP INO80B SNRPD3 TMED4 RPL8 NPEPPS ZNF622 APOE FKBP4 MVP ATP5IF1 RPS2 TSR1 B2M MAZ GNAS CANX ARHGDIA PHF5A CDK13 EIF2D SKP1 NCCRP1 CMSS1 NOC2L TSR3 PSMA5 YES1 CTNNA1 EIF3E ELOA TGM3 PPIG ANP32A RRS1 LCP1 DDX20 GNL3L CRIP1 RSBN1 EIF3D UBA1 BCLAF1 VANGL1 MYL6 LCN1 YBX3 GPATCH4 FUBP1 ANXA7 SCAF11 SRP72 PPIA RBM15 GNB2 APEX1 CTNNB1 MTDH RER1 SLC25A13 SUPT16H TAF8 STOM PSMD7 MESD ADD3 SNRNP200 RTRAF ERH SNRPE ITIH4 RCC2 COPZ1 TPM4 DDX10 COPG1 MED1 CPSF7 FXR1 SMARCA4 PSMD3 GAPDH RAN PPIF NUCKS1 YWHAG NKAP RPL27 HNRNPC HSP90AA1 CCDC86 DHX37 HSPA4 USP39 TMPO RPS20 TMED10 RTCB LUC7L SEPTIN2 RBM25 RPS17 ESF1 DNAJA1 VARS1 VCL RALA GNL3 NAP1L1 MYO1B CWC25 RPL13A SRP68 PRKRA RPL21 WDR77 MYO1C SEPTIN7 PRPF40A YWHAH ARG1 IMP3 DDX27 TPT1 RPS15A TF CALML3 EIF4G1 RPL32 NCEH1 GPRC5A SF3B3 RPLP1 HNRNPA1 FAM120A RCN1 WDR3 CEBPZ RBM8A ESYT1 RBM17 UBTF BCAP31 H4C1 NUSAP1 ZNF706 SNRPA DUT ATP5F1A PLEC GEMIN4 POLR1E CCNT1 CCT2 IDH2 DHX8 RPS3 LRRC47 EIF3J DDX46 IDE ZMAT2 NOLC1 KNOP1 DHX29 SON BMS1 DYNC1H1 RSRC1 DKC1 PTMA HP1BP3 PRDX2 DDX3X C8orf33 EMD ATP6V1A RPL35 USP7 ACTN4 RPS10 NIP7 SBDS TFB2M DNAJC21 OLA1 SMARCC2 HAL YWHAE STMN1 COX4I1 EEF1A2 PRKCSH GNAI1 LARP1 FLOT1 CNN2 MAP7 EIF5B RARS1 RPL5 STT3A SNRPF PTGES3 PLS3 LRPPRC HNRNPAB IFRD1 EEF1D MYBBP1A DHX9 ZC3H18 HNRNPA2B1 GPI CD151 AARSD1 RIOX1 LMNB1 TPM1 CALML5 CAPN1 CD55 CKAP4 YARS1 SEC16A PSMB6 ALPP CCDC59 PSMC5 H1-5 FLNA GARS1 SRPRA SERPINA3 IMP4 LDHA HSPA8 P4HB BTF3L4 NUP155 PCNA CCT6A RPS19 TLN1 TMEM106B RRP15 CCT8 CCT4 PPIH SRP9 MYH9 SERF2 PYM1 SERPINA1 TGM2 CPS1 CKAP5 SRSF9 RPLP2 ANXA1 RUVBL1 PLCD3 SERPINB12 TPI1 ALKBH5 ZNF593 PHF3 RBM26 CDSN S100A11 COPS4 RRP12 SURF6 SEPTIN11 SND1 AKR1B1 ECT2 MACROH2A1 HSP90AB1 CLASRP S100A4 RPS8 FLG DHX15 RRP36 GOT2 ZC3H13 SLC25A5 GRWD1 ALDOA RPL34 RPL18A HSPD1 COPB2 KPRP SMARCA5 NRDE2 RTN4 ENDOD1 LDHB LGALS1 SBSN DHX30 CRIPT PSMD11 RAD51AP1 MDH2 FASN POF1B TMA16 SFN FAM204A WBP11 RPL9 BUB3 TMOD3 ACTBL2 NKAPD1 PWP1 SNX3 TMCO1 FAF1 SORD SERPINB5 ANP32B CPSF1 MKI67 PHF6 PRPF31 SRP54 ARF4 YWHAB HNRNPH3 RRBP1 DECR1 WDR1 RPS12 PSMD2 RPSA SET RFC4 TRAM1 SHMT2 SF3B1 S100A9 SPRR2E RPS3A NT5E TUBB3 PSMA2 NAT10 EIF3B RPS5 PSMC2 SRSF1 FKBP3 ANXA5 MSN NME1 MEPCE LYN H1-4 VDAC2 NOB1 UTP14A BZW1 PRPF3 SNRNP40 POLR2E SQSTM1 ZCCHC17 RBM28 TRIM56 BUD13 FAU RAB5C CFL1 RFC1 PSIP1 SEC61A1 PARP1 RAP1B AIMP1 NID1 PAXBP1 TUBA1C CALU EIF2A RFC5 EIF1AX EEF1B2 ILF3 MAP3K20 SRP14 PNO1 FLNB CDC5L RBM27 CYCS SYNCRIP TBL3 RSRC2 BYSL CAPZA1 U2AF1 TPD52L2 NARS1 EIF2S1 RPN1 GNG5 SRSF11 AP3S1 CFL2 PSMC4 PDHA1 BLVRB DNMT1 SCAF4 TCEA1 RPS23 EIF2S3 PPIL1 RNPS1 CLK3 APP DDX47 C19orf33 NIFK RPL11 OTUD4 CAPZB ACTR3 TPM3 RRP9 SMARCC1 ALDH2 TRMT1L LORICRIN DYNLL1 CALR SPTBN1 DDX21 LBR KTN1 RPL7A LUC7L2 GNAI3 PRPF8 MCM3 ALYREF NOP14 ITGB1 NSRP1 CHERP CACYBP NFIC PRRC2C GSN RPL30 HDLBP GNG12 NONO DTYMK TUBB4B NOSIP CAPNS1 MORF4L1 PHB1 PRKRIP1 NELFE GCN1 RPL26 STEEP1 DIDO1 CDK9 CWC22 G3BP2 TARS1 RPL35A DNAJC8 RIOK2 RPS7 CDC42 SF1 KHSRP CTNND1 WDR82 CASP14 HMGA1 CLPP PARK7 TUBB2A ATP6V1G1 DDX1 MTHFD1 PRDX4 PTPN2 SNIP1 AP3M1 FAM133B MCM2 TFAM USP5 RBBP7 NACA CTCF RPL13 LAMTOR1 CYB5R3 PWP2 PPIL4 TCP1 IQCF3 ELAVL1 CCT5 CLIC4 PHB2 JPT1 TRIR RPL15 MCM4 DDX5 RBMX2 EPB41L2 GTF2F1 RPL23 SNRPB2 TXNDC5 MISP AHCY FSAF1 EIF2S2 APOA1 SF3B6 TAF15 STX7 HMGB2 PDCD6IP C2CD5 RPL7 HNRNPK HMGB1 LARP7 HNRNPM HMGN4 ACSL3 RPAP3 LMNB2 GNL2 SNRNP70 SNRNP27 DDX41 DIMT1 LARP4 TOP2B RBM34 PSMA1 LYZ RAC1 VAPA RAB2A MTREX RAB10 SDCBP AKAP8 TJP2 SERBP1 PRRC1 PPAN PAIP1 IDH3A NOP16 NAXE KPLCE AP3S2 CAT CHLSN RAD23B MOGS MCM6 PCBP2 ALB GNL1 EEF1E1 RPL36 RPL17 FEN1 ATP5PB GTF2F2 SOD1 RPL12 CDK11B ABCF2 THOC1 SNRPC NUDT5 POP7 PPP2R1A FTH1 HSBP1 RPL38 DPYSL2 CD59 RPL6 NUDCD2 ECI1 CPSF4 KPNB1 SSRP1 TMEM33 ARL8B ATP6V1B2 GANAB RPL10 RRP1B NUFIP2 RSBN1L RPL22L1 FAM32A TRMT10C CWF19L2 RPS24 DDX6 RPF2 RIOK1 CCAR1 APOD CLINT1 MFAP1 NOP56 MLLT3 RPS15 SAFB YY1 DLST CTSZ C1orf35 PSMC3 ZRANB2 SFPQ ETFA BRIX1 SRRM2 RBM42 RP9 STIP1 AIP IL18 SRSF7 DNAJB6 RSL1D1 ECHS1 ENY2 SRSF3 CHTOP SLC2A1 RPS6 PFN1 MTA2 SLC25A3 TSSC4 CLTC PSMC1 PSMC6 PPP1CC HMGB3 SGPL1 BUD23 SPRR1B COIL RFC2 PRPF38B SRRM1 PDIA3 SF3B2 LIMA1 IFRD2 RPL31 CMBL RPS16 DDX17 UMPS PES1 TUBB RFC3 DRG1 YTHDC2 SLTM CCT3 SRBD1 BLMH SLC7A5 PAFAH1B1 EWSR1 CNDP2 PAICS DHCR7 SFSWAP SERPINB3 LSM7 COPE TPD52 PHGDH TAGLN2 LAMB1 G6PD VPS35 GLUD1 DCAF10 UFM1 RPL23A BASP1 SEMG1 GTPBP4 S100A6 CAD HNRNPD HNRNPR RUVBL2 RBMX RPS29 AKAP17A DAB2 HNRNPH1 CAVIN1 THRAP3 RBBP4 KPNA2 NOPCHAP1 UTP3 ACADVL RPL37A RBM39 IMPDH2 SARS1 A2M PTBP3 ABCF1 DSG1 SNRPA1 FAM111B SDAD1 SPTY2D1 AHNAK THOC2 SIAH1 POP1 FH SREK1IP1 CFAP97 RPL29 SAP30BP POLR1D NDUFA5 MARCKS PDIA4 CARM1 VDAC1 CDK12 CDC73 ARGLU1 CCT7 C11orf98 TGM1 DPM1 SRSF2 ENO2 NMT1 EIF3A XRCC5 TUBA4A ATP1A1 CSE1L CFAP20 S100A7 SMU1 LAMP1 DDX56 ACO1 YWHAZ CLIC1 RPL7L1 PSMD13 EIF3F RPL18 TOP2A ZNF207 NUDC TRIM28 PPP1CA HMGN2 RPL28 AZGP1 RPL27A GGCT HNRNPL CBX3 ARF5 PLEKHA7 FIP1L1 COX5A H1-10 ARPC1B BCAS2 NSFL1C NHP2 CWC27 NAA15 C19orf53 RPS18 PGAM1 SEC61B FMR1 GDA EIF3K IARS1 TRAP1 ETFB PKP1 RPS27 TUBA4B SSB PRKDC LTF RALY EIF4A1 PKP3 BSG USP10 RBM5 NAF1 RPL14 BAZ1B HNRNPDL RPS13 GAR1 APRT ACIN1 STAU1 RAB8B PFKP FUS DDX55 HSPE1 EPRS1 LSM12 HSD17B10 ATXN2L H3-7 PPIL3 RPL4 PRMT1 RRP8 LAMC1 LRRC59 BBX PABPC4 ALDH9A1 DCD EIF3G GNB1 ARPC4 XRCC6 TECR PTBP1 DDX3Y PRDX1 TSLIG3A ENO1 HSP90B1 PSMD6 PNISR TOP1 POLR1F RAB14 AHSA1 RTF1 CORO1B RPL36AL LRPAP1 DYNLL2 SLU7 H2AX HMGA2 GLYR1 RAB1A NOP58 UPF3B ZNF638 SPINT2 ZC3H15 RPS9 EIF6 CHD1 JPH1 FABP5 SAP18 TRIM32 U2AF2 SDF2L1 MRPS28 PGK1 ACTA1 SF3B5 ECM1 NUCLEOLIN OTUB1 PUM3 DDX52 TBC1D10B CSTA SLC25A6 NUP93 RPL36A DNAJA2 CDCP1 KHDRBS1 DDX24 COX7C PRPF38A RPL19 EML6 S100A8 CHD4 TUFM GNAI2 H2BC26 BRI3BP FRG1 RPS11 AK2 LSM3 MAT2A RPS4X PSMB1 TAX1BP1 NNMT EIF3I PSMB2 WDR5 PSMA3
